Paper: PMC11144218
Gene lists read by software from the paper's tables and supplementary files (Rummagene). Names were converted to human gene symbols, whatever the organism studied; row order is not kept.

Column: 41598_2024_Article_63188.nxml-Table_2-Type
Genes (7): F8, F10, F12, F11, F7, F5, F3

Column: 41598_2024_Article_63188.nxml-Table_7-ID; 41598_2024_Article_63188.nxml-Table_8-ID; 41598_2024_Article_63188.nxml-Table_12-ID; 41598_2024_Article_63188.nxml-Table_13-ID
Genes (10): F11, F9, F5, F7, F2, ATP5PF, F12, F10, F3, F8
